Gene lists read by software from the paper's tables and supplementary files (Rummagene). Names were converted to human gene symbols, whatever the organism studied; row order is not kept.

Genes (360): ABCA3 ABL1 ABO ACADVL ACE ACP5 ACTA1 ACTA2 ACTN1 ADA ADA2 ADCY6 ADCY8 ADGRV1 ADH1C ADORA2B AFP AGER AGPAT2 AGRN AHSG AIF1 AKT1 ANKRD26 APLN APOH APOL1 AR ARSA ASL ATP2A2 ATP8B1 BBS9 BCL2 BMP4 BMPR2 C3 CABIN1 CACNA1H CACNA2D1 CADM1 CALR3 CANX CASP1 CASP9 CASR CAV1 CAV3 CAVIN1 CCL17 CCL18 CCL26 CCL4 CCN2 CCR3 CCR6 CD14 CD177 CD1A CD247 CD2AP CD34 CD40 CD8A CDKN1C CDKN2A CDKN2B CFTR CHD7 CHI3L1 CHIT1 CLCNKB COL11A2 COL1A1 COL4A4 CRB2 CRYAB CSF1R CSF2RB CTC1 CTNNA3 CXCL12 CXCL13 CXCL9 CXCR1 CXCR6 CYP19A1 CYP1A1 CYP3A5 DCTN1 DEFB1 DEFB103B DKK1 DNAH8 DNMT3B DTNA DTNBP1 DYSF EDN3 EDNRA EGR1 ELMOD2 ELN EMX2 ENO1 ENPP1 EPX ETS1 EZR F13A1 F3 F5 F8 F9 FABP4 FCGR3B FGA FGF1 FGF7 FIP1L1 FKBP1B FLNA FST GAA GAP43 GARS1 GATA6 GBE1 GDF1 GGT1 GHRL GNRHR GP1BA GPC3 H2AC18 HAND2 HAVCR2 HDAC9 HEY2 HLA-DPA1 HLA-DRB1 HMGB1 HNMT HOXD13 HPRT1 HPS4 HSPA5 HSPA8 HTR2A HTR3A HUWE1 ICOSLG IDH2 IFI16 IFIH1 IFNA1 IFNB1 IFNG IFT54 IGF1R IGFBP3 IKBKG IL10 IL11 IL12A IL13 IL1RN IL4R IL6 IL9 INHA IREB2 ITGA2B ITGA5 ITGAM ITGAV ITGB6 JAK2 JAK3 JUP KCND3 KCNJ5 KCNJ8 KIF1C KIF20A KIF7 KL KRT19 KRT7 KRT8 LAMA2 LAMP1 LAMP2 LOX LRBA MAGI2 MAPK14 MAPK3 MEF2C MEN1 MGP MMP1 MMP12 MMP14 MMP2 MMP7 MPL MSN MSTN MT-ATP6 MT-CO1 MTHFR MUC1 MUC5B MYBPC1 MYH11 MYL2 MYLK MYO5A MYOCD MYOZ2 MYPN NAMPT NEXN NFE2L2 NIPBL NOD2 NOS2 NOX4 NPC1 NPC2 NPHP4 NPHS1 NPHS2 NPPC NR1H4 NTRK2 NUP107 OBSCN PAPPA PARN PAX6 PDGFB PDLIM1 PGF PITX2 PKHD1 PLA2G2A PLAUR PLCZ1 PLN PLOD2 PMPCA PNPLA3 PODXL POMT1 PPARGC1A PPBP PPP1R12A PRKG1 PRKN PROS1 PSMA3 PSMA6 PSMB8 PTGIR PTGS1 PTHLH PTPN11 RAB11B RAD21 RAF1 RBP4 RET ROCK1 RPL5 RPS19 RTEL1 RYR1 RYR2 SCN1A SCN5A SCO2 SDC1 SDHB SELP SEMA3E SERPINA1 SERPINE1 SETBP1 SFTPA1 SFTPA2 SFTPB SFTPC SGCG SIRT1 SLC11A1 SLC26A9 SLC4A1 SLC6A4 SMAD1 SMAD2 SMAD3 SMAD4 SMARCA4 SOD2 SOD3 SOX10 SOX18 SOX3 SST STAT5B STXBP1 SYP TAGLN TARS1 TBX4 TBX5 TERT TET2 TFR2 TGFB1 TGFBR2 TGIF1 TINF2 TLR1 TLR4 TLR7 TLR9 TNF TNFAIP3 TNFRSF10A TNFRSF11A TNFRSF13C TNFSF15 TNNC1 TNNC2 TNNI3K TP53 TP63 TPH1 TPM1 TRAM2 TRIM21 TRPV2 TRPV4 TYR UCHL1 UGT1A1 USB1 VCAM1 VIM VIP VTN VWF WASHC4 WASHC5 WNT4 XK ZNF423
Column: 8752325.f1.docx-1-Gene_name
Caption: Supplementary Figure 1: GO analysis for the 167 shared targets from WBT formula and IPF-related target genes. (a) Molecular function. (b) Cell component. Supplementary Table 1: the possible targets of 165 compounds from the WBT formula. Supplementary Table 2: the target genes of idiopathic pulmonary fibrosis. Supplementary Table 3: a total of 167 potential targets of 163 candidate compounds in the WBT formula were obtained by network pharmacology  Click here for additional data file

Genes (362): ABCC2 ABCC9 ACAN ACTC1 ACTN4 ADAM17 ADAMTS13 ADCY10 ADGRG6 ADIPOQ ADIPOR1 ADK ADORA1 ADRB2 ADRB3 AGL AGT ALB ALDH2 ALG6 ALOX5 ALPP ANKRD1 ANXA1 APEX1 APOA1 APP AQP2 ARHGAP31 ASCL1 ATP11A ATP7B B2M BDNF BRD2 C4A CACNA1C CALCA CASP8 CASQ2 CAT CCL2 CCL22 CCND1 CCR4 CCR5 CCR7 CD163 CD1C CD22 CD36 CD46 CD68 CD69 CD79A CDH1 CDK5 CDK6 CDKN1B CDX2 CENPB CFAP47 CFH CFLAR CGA CHGA CHRM3 CHUK CLCN1 CLN8 COG2 COL1A2 COL3A1 COL4A1 COL4A5 CP CRH CRP CSF1 CSF2RA CSF3R CTNNA1 CTNNB1 CTSB CTSD CTSL CXCL2 CXCL5 CXCL8 CXCR2 CXCR5 CYBB CYP11B2 CYP2C9 CYP2E1 DEFB4A DES DKC1 DLL3 DMD DNAJC5 DNMT1 DNMT3A DPP9 DSP DYNLT1 E2F1 EDN1 EGF ELANE ENG ENTPD1 EPAS1 EPHX1 EPO EPOR EPRS1 ERAP1 ERF F10 F2 F2RL1 FAM13A FAN1 FARSB FASLG FBL FCER2 FGF23 FGFR3 FHL1 FLNC FOXG1 FOXL2 FOXM1 FOXP3 FTH1 GAR1 GATAD1 GC GFAP GHRH GNRH1 GP6 GREM1 GRIN2B GRP GSR GSTM1 GSTT1 GUSB HADHA HMOX1 HP HRC HSP90AA1 HSPA1A HSPA4 HSPG2 HSPH1 HTR2B ICOS IDH1 IFNA2 IFRD1 IFT43 IKBKB IL12RB1 IL13RA2 IL15RA IL16 IL1B IL23R IL2RA IL33 IL36B IL4 IL7R INS INVS IRF3 IRF5 ITGA3 ITGA4 ITGB3 ITGB4 JPH2 JRK JUN KANSL1 KCNJ1 KCNK3 KCNN4 KDM6A KRAS KRT13 LARS2 LBR LCN2 LDLR LIG4 LPA LPAR1 LRP2 LRP6 LTBP2 LUC7L2 MAPK1 MAPK8 MBTPS2 MECOM MET MKRN3 MMEL1 MMP3 MMP8 MORC3 MSLN MT-CO3 MT-CYB MTMR10 MUC6 MYBPC2 MYBPC3 MYC MYH14 MYH7 MYL3 MYOT NCF1 NCF2 NEBL NEU1 NF1 NFE2 NFKB1 NFKB2 NHP2 NLRP3 NOP10 NOTCH3 NQO1 NR1I3 NR3C1 NTS NUP93 OGG1 OXT PAM16 PAX2 PCNA PCNT PDE4A PDE5A PDGFRB PHOX2B PIK3CA PKD1 PLA2R1 PNPLA6 POSTN PPARA PRF1 PROC PRODH PROK2 PRSS8 PRTN3 PSMB5 PTGS2 PTH1R PTK2 PTPRC RAC1 RAG1 RAG2 RASGRP1 RPS17 RPS27A RSPO2 RUNX2 S100A12 S100A8 S100A9 SBDS SCN9A SCNN1B SCNN1G SCT SELL SEMA3A SERPINB1 SERPINF2 SERPINH1 SETD2 SFTPD SGCA SGCD SH2B3 SH2D1A SHBG SLC10A2 SLC12A1 SLC12A6 SLC2A1 SLC34A2 SLC4A4 SLC9A3 SLCO2A1 SNRNP70 SOCS1 SOS1 SPARC SPINK1 SRF SRSF2 STAT1 STING1 STN1 SUN2 TALDO1 TBCB TERF1 TERF2 TF TFRC TGFB2 TGFB3 TGFBR1 TGFBR3 TGM1 TLR10 TLR3 TLR5 TLR6 TLR8 TMEM43 TNC TNFSF10 TNFSF12 TNFSF13B TNNI1 TNNT1 TOLLIP TPM3 TRPM4 TSC1 TUBB3 TXNRD2 TYMP U2AF1 UMOD UNC119 UTP4 VANGL1 VCP VEGFC WNT3 WNT5A WRAP53 ZCCHC8 ZMPSTE24
Column: 8752325.f1.docx-1-Unnamed_1

Genes (367): AARS1 ABCB1 ABCB11 ABCB4 ACD ACE2 ACHE ACTG1 ACTG2 ACVRL1 ADCY3 ADIPOR2 ADM AGTR1 AGTR2 AIRE AKAP9 ALMS1 ANGPT1 ANGPT2 ANPEP APELA APOE APPL1 AQP1 AQP4 AREG ATXN10 AXL BAG3 BAX BBIP1 BGN BMP15 BMP6 BMP7 BMPR1B BPI BRAF BTNL2 C1S C5 CACNA1S CACNB1 CACNB2 CALR CASP3 CASP7 CCBE1 CCKBR CCL11 CCL20 CCL5 CCNA2 CCR2 CD1E CD4 CD44 CDC42 CDKN3 CEP83 CEP85L CFL2 CHKA CHRNA7 CLCN5 CNTNAP2 COL6A1 COL9A1 COPA CR1 CR2 CREB1 CRYAA CS CSF2 CSF3 CSN3 CTLA4 CXCL1 CYBA CYCS CYP27B1 CYP2D6 CYP7A1 CYSLTR1 DARS2 DDR1 DDR2 DHCR24 DICER1 DLK1 DNAAF1 DOCK8 DOLK DPP4 DSG2 DYNC2H1 EDNRB EIF2AK4 ENO2 ENPP2 ENPP3 EP300 ERBB2 ERCC6 ESR1 ESR2 EYA4 FABP3 FADD FAM111B FAM20C FANCD2 FAS FBN1 FCGR2A FCGR2B FGF9 FGFR2 FHIT FKRP FKTN FLT3 FMR1 FOXF1 FOXO3 FSHR G6PD GABRA1 GALC GAPDH GAST GATA1 GATA4 GCH1 GDF15 GDNF GFI1B GGTLC3 GH1 GHSR GJA5 GLA GNAQ GPD1 GPD1L GPT GRIN2A GSN GSTP1 GZMB HABP2 HAMP HARS1 HBA2 HBG2 HCN4 HDAC2 HFE HLA-A HLA-DQB1 HLA-G HMGCR HPS3 HPS5 HPS6 HRAS HRH2 ICAM1 IDO1 IFNGR1 IFNGR2 IGF1 IGF2 IHH IL17A IL18 IL1RAPL2 IL2 IL27 IL36RN IL5 IL6R IL6ST IL7 INPP5E INSR IQCB1 IRF1 ISG15 JAK1 KATNIP KCNE2 KCNJ11 KCNMA1 KITLG KNG1 LAMA4 LAMB2 LBP LDB3 LEP LEPR LGALS3 LMOD1 LOXL2 LPL LRP1B LRP5 LTA LTF LYN LZTR1 MALT1 MBL2 MFN2 MGAM MIF MKI67 MLN MMP9 MPO MRAP MRAS MRC1 MT-ND1 MT-ND4 MT-ND6 MTOR MUSK MX1 MYD88 MYH6 MYH9 MYOM1 NAGLU NAGS NARS1 NAT2 NCAM1 NDUFAF6 NEB NFKBIA NFU1 NID1 NKX2-1 NKX2-5 NPR3 NPY NR0B1 NR5A1 NRAP NRXN1 NT5E OMP P2RX7 PAGR1 PDGFA PDGFRA PECAM1 PIK3CG PKD1L1 PKD2 PLA2G1B PLA2G7 PLAT PLCE1 PLEC PLP1 PPARG PRDM16 PRG2 PRKACA PRKAG2 PRKCD PRL PROKR2 PRSS2 PSMC4 PSMD14 PTRH2 PUS1 PVALB PYGM RAB8A RAP1A RBM20 REN RETN RHCE RHOD RNF5 RPGRIP1L RSPH9 S100A4 SCARB2 SDHA SDHD SELENON SEMA6A SERPINA6 SERPINC1 SERPINF1 SETX SGCB SGK1 SHOC2 SIRT3 SLC17A5 SLC25A13 SLC2A4 SLC34A1 SLPI SMAD7 SNAPIN SOCS3 SOD1 SPG7 SPINK5 SPPL2C SPTAN1 SRA1 SRC SRP72 SRRT SRY STAT3 STAT5A STH SYK SYNPO TAC1 TAC3 TAP2 TCAP TIMP1 TIMP3 TLR2 TMEM67 TMPO TNFRSF11B TNFRSF13B TNFRSF1A TNFRSF1B TNFRSF6B TNNI2 TPO TRPC1 TRPC6 TSLP TTN TTR TWIST1 UBC UTS2 VCL VDAC1 VDR VEGFA VHL WDR11 WDTC1 WNT1 WT1 XDH XPNPEP3
Column: 8752325.f1.docx-1-Unnamed_2

Genes (358): ABCA1 ABCB7 ABCC1 ABCC6 ACTB ACTN2 ACVR1 ADAM33 ADAMTSL1 ADAR ADCY9 ADORA2A ADRB1 ADSS1 AFF2 AFF4 ALK ALPK3 ALPL ANK2 ANXA5 AP3D1 APC APOA5 APOB APOC3 ARG1 ASXL1 ATF6 ATM ATP12A ATP2A1 ATP4A AVP BBS10 BBS12 BCL2L1 BCR BECN1 BGLAP BMP1 BMP2 BMPR1A BOLA3 BRCA2 BSCL2 BSG BTK CA4 CACNA1D CALB2 CAPN3 CASP10 CC2D2A CCK CCL21 CCL3 CCN4 CCR1 CCR8 CD19 CD1B CD209 CD27 CD274 CD28 CD38 CD40LG CD55 CD63 CD80 CD81 CD86 CDH2 CDH5 CDK4 CDKN1A CEP104 CERS1 CETP CHAT CLCN2 CMA1 COL18A1 COL2A1 COL4A3 COMP COMT COQ8B CPLANE1 CPS1 CPT2 CRHR1 CSRP3 CST3 CTF1 CTRC CTSG CXCL10 CXCR3 CXCR4 CYP3A4 CYSLTR2 DAG1 DCN DGUOK DHCR7 DNASE1 DRD2 DSC2 EGFR ELOVL4 EMD ETV6 EXOSC10 EZH2 F12 F2R FANCA FBLN5 FCGR3A FGF2 FGFR1 FHL2 FHOD3 FIG4 FLNB FLT1 FLT4 FN1 FOS FSHB FTL GAL GALNT3 GATA2 GATA3 GBA1 GCG GDF2 GHR GJA1 GLI3 GNAS GRN HAVCR1 HBA1 HBB HCRT HGF HIF1A HJV HLA-B HLA-C HLA-DOA HLA-DPB1 HLA-DQA1 HMGA2 HOPX HPS1 HSPB1 HSPD1 HTR1B HYDIN ID1 IGF2R IGFBP1 IGFBP5 IL12B IL12RB2 IL15 IL17F IL1A IL1R1 IL2RB IL3 IL32 IL33R IL36G ILK IRS1 ITGA1 ITGA2 ITGA7 ITGAL ITGB1 JAG1 KCNE1 KCNH2 KCNJ2 KCNQ1 KDM4C KDR KEAP1 KIF1B KIT KLRK1 KRT18 LCAT LMNA LMX1B LOC102724197 MAPK7 MAPT MB MDM2 MECP2 MEF2A MEFV MICA MLXIPL MMADHC MME MT-ND5 MTUS1 MTUS2 MUC2 MUC5AC NBAS NGF NLRC4 NOS1 NOS3 NOTCH1 NOTCH2 NPM1 NPPA NPPB NR0B2 NR3C2 NRAS NT5C1A NUP133 NUP160 NUP85 P2RY2 PAH PARP1 PCDH19 PDCD1 PDE4D PDLIM3 PDPN PES1 PF4 PGM1 PGR PIK3C2A PKP2 PLA2G6 PLAU PLCG2 PLG PMS2 POC5 POLG POMC PON1 POT1 PPCS PRDM10 PRKD1 PRKG2 PRSS1 PSMC3IP PSMC6 PSMD4 PTEN PTGER4 PTH PTPA PTPN22 PTPRO PTX3 RAB27A RELA RHOA RHOC RNASE3 RPL35A RPS26 RUNX1 S100A1 SCGB1A1 SCN1B SCN3A SCNN1A SDCCAG8 SELE SERPINA3 SGO1 SHH SHOX SI SLC20A2 SLC25A4 SLC34A3 SLC40A1 SLC4A5 SLC6A3 SLC8A1 SMAD9 SMARCAL1 SMPD1 SNAI1 SNCA SOX9 SP1 SPP1 SSB STAT4 STAT6 STX1A SYNJ1 TBX1 TBX20 TCF4 TCF7 TCIRG1 TEK TG TGFA TGM2 TH THBD THBS1 THPO THY1 TIMP2 TNFSF11 TNNI3 TNNT2 TOP1 TPM2 TPM4 TPMT TRAPPC11 TREM1 TRH TRIM33 TRMU TRPC3 TRPV1 TSC2 TUBB4A TWNK UBE2L3 UBE2N VAC14 VPS45 WNT3A WNT7B WRN XBP1 XIAP XRCC1 ZEB1 ZEB2
Column: 8752325.f1.docx-1-Unnamed_3

Paper: PMC8843962
